Paper: PMC8353810
Source: Rummagene, which extracts columns of genes from supplementary tables. Genes are given as human symbols even where the study used another organism, and not in the table's order.

Column: 40104_2021_609_MOESM3_ESM.docx-0-Genes_a
Caption: quantification method of 2−ΔΔct. Primers used in this study are shown in Supplemental Table S**3**  Additional file 3: Supplementary Table S3. Primer sequences used for real-time PCR
Genes (8): ATF4, CAT, CYBB, GPX1, HSPA5, IL6, SOD1, SOD2
